Paper: PMC7765196
Gene lists read by software from the paper's tables and supplementary files (Rummagene). Names were converted to human gene symbols, whatever the organism studied; row order is not kept.

Column: pharmaceuticals-13-00464.nxml--No
Caption: (C10) min (Figure 4 and Figure S5). The full tentative identification is listed in **Table 1**  Tentative identification of bioactive compounds identified in sub-fraction 7.7 of MOL extract by LC-ESI-QTOF-MSC1C2C3C4C5C6C7C8C9C10
Genes (8): C12orf57, C2, C3, C4A, C5, C6, C7, C9
